Paper: PMC9894727
Source: Rummagene, which extracts columns of genes from supplementary tables. Genes are given as human symbols even where the study used another organism, and not in the table's order.

Column: bcd-21-0219_tables_s1_-_s5_suppst1-st5.xlsx-Table_S4-Unnamed_3
Caption: Click here for additional data file
Genes (7): CD19, CD33, CD34, CD7, CD8A, NCAM1, TNFRSF8

Column: bcd-21-0219_tables_s1_-_s5_suppst1-st5.xlsx-Table_S4-Unnamed_4
Caption: Click here for additional data file
Genes (8): CD19, CD33, CD34, CD4, CD5, CD7, MME, SDC1

Column: bcd-21-0219_tables_s1_-_s5_suppst1-st5.xlsx-Table_S4-Unnamed_5
Caption: Click here for additional data file
Genes (8): CD14, CD34, CD4, KIT, NCAM1, SDC1, SLAMF7, TNFRSF8
